Gene lists read by software from the paper's tables and supplementary files (Rummagene). Names were converted to human gene symbols, whatever the organism studied; row order is not kept.

Genes (35): ALMS1, NLRP3, SLC22A4, SALL4, MYO6, GAA, DMXL2, COCH, KCNQ1, WBP2, TBC1D24, CHSY1, EPS8, CDH23, GSDME, POU3F4, MASP1, SLC52A3, TIMM8A, ATP6V1B1, TMPRSS5, PEX6, P2RX2, COL4A4, RIPOR2, CABP2, EXOSC2, FGFR1, TUBB4B, MPZL2, AFG2A, LMX1A, GJB3, HOXB1, CRYM
Column: Table2.docx-0-ABHD12

Genes (35): AMMECR1, TNC, EYA1, STAG2, GJB6, EPS8L2, HARS1, HSD17B4, TJP2, COL11A1, ATP6V1B2, PISD, OPA1, PAX3, MCM2, SLITRK6, CACNA1D, CIB2, FGFR2, MYO7A, WFS1, DCAF17, SLC26A4, COL4A5, LOXHD1, SEMA3E, KCNQ4, TBL1X, CDK9, DNMT1, POU4F3, GALNS, TWNK, RMND1, MSRB3
Column: Table2.docx-0-ABHD5

Genes (35): EYA4, MET, PCDH15, KIT, COL4A6, OSBPL2, LRP2, STRC, TMC1, TBX1, DSPP, CATSPER2, ERCC2, SLC26A5, HARS2, PROK2, TYR, ANKH, GPRASP2, GATA3, COL11A2, ROR1, BCAP31, TPRN, SERPINB6, CISD2, NARS2, WHRN, PJVK, IFNLR1, DCDC2, FGFR3, MYH14, CDKN1C, SMAD4
Column: Table2.docx-0-ACTB

Genes (35): NDP, CCDC50, RPGR, COL1A1, EDN3, OTOA, SUCLA2, DIABLO, TRIOBP, HGF, TIMCC, MGP, CLDN14, BCS1L, CEACAM16, SIX1, ARSG, SLC29A3, KITLG, PMP22, ERCC3, PROKR2, TMEM126A, PDE1C, SMPX, GPSM2, TCIRG1, ILDR1, FITM2, LRTOMT, XYLT2, COL9A1, GIPC3, MYH9, USH1C
Column: Table2.docx-0-ACTG1

Genes (33): GJA1, CD151, FLNA, LARS2, EDNRB, SUCLG1, NDRG1, TRMU, PNPT1, ENTREP1, SLC33A1, KARS1, CEP250, BDP1, TMEM132E, DIAPH1, OTOF, CLIC5, GRHL2, PDZD7, COL1A2, ESPN, PRPS1, SNAI2, MYO15A, SIX5, MAN2B1, TCOF1, COL9A2, RPS6KA3, ASAH1, HMX1, USH1G
Column: Table2.docx-0-ADCY1

Genes (34): CLPP, SOX10, COL2A1, DIAPH3, SLC4A11, EIF3F, HOMER2, SLC17A8, POLR1C, NEFL, OTOG, MANBA, BSND, TMIE, KCNE1, COL9A3, MITF, FDXR, GRXCR1, CD164, PEX1, PTPN11, LHFPL5, GJB1, USH2A, SYNE4, MYO1A, FOXC1, ATP1A3, TECTA, CEP78, TSHZ1, ESRP1, S1PR2
Column: Table2.docx-0-ADGRV1

Genes (34): FOXI1, TMPRSS3, ELMOD3, BTD, POLR1D, MARVELD2, SALL1, SLC19A2, DLX5, SOX2, KCNJ10, SYT2, LHX3, CHD7, TFAP2A, OTOGL, VCAN, ESRRB, CDC14A, GJB2, MPZ, RDX, NF2, ATP2B2, PEX26, MYO3A, TSPEAR, SLC52A2, CRYL1, FGF3, HOXA2, GRXCR2, COL4A3, CLRN1
Column: Table2.docx-0-AIFM1

Paper: PMC12900729
